Source: Rummagene, which extracts columns of genes from supplementary tables. Genes are given as human symbols even where the study used another organism, and not in the table's order.

Genes (1531): PCID2 ZCCHC2 CXCR5 ANKFN1 VTA1 WNT4 F12 FCRL3 IL38 ALDH3A1 SBNO2 RET RAD51B ATG101 SYNE2 IL1R1 L3MBTL3 MSC MAMSTR MADD SPATA31H1 CRB1 LSR F13A1 FOXP1 BRAP AFG2B AP3D1 ERBB3 ATG10 IGF1R IRF2BP2 GATAD2B PPP6C TNRC6A CAND2 TMEM50A ASTN2 RASA2 IPCEF1 PROC NBPF3 THSD4 OAF MTX1 TNFSF15 CCHCR1 PLN MSI2 BCL11A FXR1 RARS2 CRADD MAPKAP1 TBC1D12 CELF4 CACNA1I CD247 FRS2 KDM2A ITGA4 MICU2 F5 CPEB4 SH3GL2 FANCA KLKB1 NT5C2 IL10 FBLN1 TLR4 SMG6 LRCH1 EDEM2 ARHGAP10 CNDP1 FSHB LHX2 MYH6 ACADS LIPA PDZK1 ADARB1 PHLDB2 BNIP1 FER SORCS3 FAM222B HHIP AP5B1 COBLL1 SOX2 HOXC13 IGF2 NRG1 MLXIPL NECTIN2 ACBD4 TRANK1 FAS MPPED2 TRIM33 FBXL4 CAMK2D SCIMP FABP6 KITLG CCRL2 FOXO3 SP140 SGPP1 HMGXB4 IGF2BP2 ABCA1 TET2 MXD3 VMP1 GP1BA IRAK1BP1 ADAMTS7 GLCE TMEM255B FBXO21 CYTH1 PLCE1 EYA2 SLC15A4 RBM6 SPAG17 TRIB1 GRB2 LYZL1 OAS1 TAOK2 IREB2 ZBED3 SLC24A4 NYNRIN TMEM18 TF DGKH GNAO1 MAP3K1 PLPP1 THRB JAK2 GPAM CHCHD5 SEC16B CSF2RB PPP1R15A KIAA2012 CNTN3 CASP9 TNP1 WNT16 TMEM229B ATF6B IL33R CHST9 ADCY8 ALDH1L1 HBS1L CD2AP DNAH5 ERBB4 LPP ZNF816 JAG1 CACNA1C LYSMD4 CRAT ZFPM2 BTBD16 PITPNM2 ANKRD55 IRF8 IRAK2 MTARC1 LACC1 SLIT3 PHC2 FURIN HMG20A RHCE NEK9 BACH2 SPRY2 ETS2 IKZF2 PKP2 STN1 HOXD3 CENPW TLN2 SATB2 KLHL8 RGS1 PTN NTMT2 APH1A SLC4A10 STAB1 TLE1 PIGR FNTB DUSP10 MTRR AKAP10 SCG3 BAZ1A SLC22A2 CTNNB1 RERG TYK2 INSR ITIH2 IL2 NACA SPPL2A PLEKHF2 VKORC1 PLEKHA1 ORMDL3 KCNV1 ZNF318 TUBB2A OPLAH SFRP4 IL6 KRTCAP2 LMO2 ARHGAP1 NUCKS1 EHD3 HFE WDCP IKZF4 SERPING1 NOS1 AREL1 IL6R PNPLA3 HCN1 IVD ST6GAL1 GJA1 TP63 GSDMB HYKK OTUD7B DNAH10 TOM1L2 FCGR2B WWC2 AHR TRIM65 FNDC4 EZR KMT2D PI3 SLC47A1 CDK6 PICALM DIS3L2 IRGM HMGA1 ASH2L MAU2 HDAC7 BARD1 ATG16L1 SRPK2 ARFRP1 BTNL2 MECOM PSMG1 ABI3BP ABCB11 SRR BUD13 PLXDC2 IHO1 BCDIN3D UGT1A1 PAK2 COLGALT2 TMEM132C DOT1L MXRA7 ENTPD6 MAPK14 PDE1C INSIG2 PLPPR5 USF2 SNAP91 ARG1 WFS1 ZNF614 MSL2 LIG3 TMTC2 ST3GAL4 APOH ACVR1B FGB BMP2 CRISP2 NPPB ANTXR2 EML3 LRRC10B RANBP9 ARL15 TMCC2 CELSR2 WASL MS4A6A FADS2 UBE2L3 ZNF516 IL12A UNC13A ELL2 FAM117B HIP1 SLC14A1 ATP1B1 TCHHL1 ANAPC10 NAA25 FOXO6 KIF15 ALPL FNIP1 ACE CERS2 ARHGEF12 STK39 GFRA1 PCNX1 EMID1 UNCX CES3 F7 LRP4 SOX5 RGS9 CFB GAS7 CHRNA5 TYR WNT2B GRIN2A HK1 LAMA2 DPP4 ACKR5 KCNJ5 ATP2A1 SEM1 RIT2 KLF12 REST MORC1 MTDH ACTRT3 NDUFAF2 HNF4G IL16 HOXB7 NDRG4 CHRNB4 GPC6 BCL2 ENTPD1 ERP44 TSEN15 PPARG IL18 TRIM8 EEF1AKMT2 GPSM1 NR5A2 BLTP3A CLCN6 STAU1 ABCB1 MGA FGF8 IKZF3 VIL1 SCARA5 ADH4 CD164 IL2RA CTNNA3 LETM2 KCNQ1 RORA KLF14 WDR36 ZBTB40 AKAP13 IL33 CILP2 HP CEP170 ARPP21 SPI1 BMP4 STK24 GJD2 CERS4 EN1 CYP3A5 KDM4B ARK2N PTCD2 ADGRL4 PLA2G7 WDR43 HDHD2 CD40 SYT10 BTBD10 TFR2 XCL2 SCN3B TAGAP ITGAM WWOX GNPTAB GNG12 LILRA6 APLP2 CHRNA3 FHIT GCKR PKD2L1 NSF PKD1L3 SCGN TMC6 SHISA6 ANKUB1 NFE2L3 SMOC1 LBP ABHD12 MYO9B TOMM40 TENT5C GRAMD1B TOX3 KCNQ5 ZNF827 EPHA3 MLPH ONECUT2 TRIOBP ITIH1 VWC2L MICAL3 IRS1 HARBI1 GPNMB SERPINH1 AUTS2 ZNF337 CITED2 HSP90B1 CAMTA1 PHACTR1 SCAPER TAB1 DUSP6 FZD7 PAPPA RASSF3 APOB MEIS1 BIN1 ARVCF CYP19A1 FOXL1 SYN3 SIX3 CCL21 ABCC4 HTR4 TNPO3 ZPBP2 NPAS3 SPIRE1 FGF5 XPO7 PABIR1 CASP7 PTK2 MAD1L1 DPYD ETV5 CDH1 DPEP1 NUP37 IFT54 FADS1 TNFSF4 RBM38 CR1 CELA2A KRR1 SLC37A2 MFAP2 GC IL13 RRP1B DRD2 CDKAL1 TXNRD2 SH2B3 PDGFRA ADAMTS10 NRIP1 RCCD1 CDC73 PLEKHG1 AP3S2 SETBP1 HLA-C SIN3A PLA2G6 NPC1L1 ANK3 DNAJB1 OTUD4 PIK3C3 SEMA4D POLI IGF1 CCDC141 PTPN11 SPTLC3 HDLBP MICA DIP2B SMPDL3A CDC42BPA ZFP36L1 LRMDA RBPJ PSMD3 DLEU7 LRP1 ERO1B BAG6 LINC02210-CRHR1 HNF1B LRRC14 TMEM38B PDE3A LEKR1 ATP2A2 KIF27 EPAS1 HLA-DRB1 ZFHX3 GUCY1A1 ZAR1 MTMR11 ACVR1 JAZF1 ANKH MEF2A KCNJ3 NFKB1 TNNI3K HRK ADAMTSL3 PIGQ ANPEP SLC35F1 RXFP2 ZNF678 CD79B UFSP1 GIPR TGM3 CASS4 TFRC MED13L CLU SF3B4 KALRN TBC1D5 UBE3B ATXN7L2 CNTNAP5 CPS1 PF4V1 SLC7A9 ADAM29 SCN10A LGR4 EMC8 MYRF ZBTB16 APOBR TAOK1 RHPN2 PSMB5 KDM3B MCTP2 ZBTB38 GADD45G CBX7 MBOAT7 LRRC43 PRUNE2 SLC39A8 STAB2 LIN52 TRIM47 PPP4R2 CYP2C8 ARMC2 NCR1 ZC3H4 SERPINB13 ECHDC3 CLEC16A ATG5 GLT8D2 SLC22A4 RAD54L JMJD1C SULT2A1 HHIPL1 ABCG2 TMTC1 KLHL29 ANGPT1 MACF1 UBE2E3 CSF3R STARD3 CNNM2 MIMS1 TOP1 VTI1A KHDRBS2 PTGFR C1orf21 SSH2 SNX5 GLRX ZNF469 IFI30 IRAG1 CSE1L RAD50 CPB2 PUS10 IL7R HAND1 RFC5 PRM2 MRC2 SLC15A2 SLC17A3 FOXP2 FLNB RABGAP1 MTHFS AKAP9 PPP2R2D MN1 IFIH1 UGT1A6 ZFP91 SLCO1A2 BLK EMX2 ATP5F1A HOXC4 CHRNB3 SLC4A2 FBXL17 SPATA33 ICOSLG CETP GIMAP6 SH3YL1 ACMSD POLR2A SALL1 CDKN2B DNAJA4 IL12B HTRA1 PDE8B MACROD2 LIPC TCHH ZBTB7C MEOX2 CCR6 WNT3 KIT CCDC91 IRS2 PLCL1 HCK PALLD ARID2 CNTRL ADGRG6 ADCY5 FGD6 CDH3 BTBD9 SP5 UBL5 OLFM4 MACIR BMP6 PPL RSPO3 IGF2BP1 TMEM150B DENND1B LINGO1 LY86 TERT CRHR1 HCRTR2 ACVR2A RAB5B CSK ACADM HIF3A NPR3 UMOD GNB4 QSOX2 IRF5 RALY DICER1 BNIP3L FOXN4 CYP2R1 RBFOX1 SHANK3 ZDHHC5 REL PGBD1 CCDC27 ACTL6B SYT4 TSPAN14 SNX16 ZCWPW1 TMEM182 THBS2 CACNB2 HSF5 USP4 THADA GRIN2B LITAF MEF2C ART4 BANK1 TSHZ2 EIF4G3 BRINP3 UQCC1 GGT1 ARHGEF17 CD226 KCNJ2 BAK1 MAN2A1 CCDC92 SIX6 PTPN22 WDR11 BRWD1 TRIM66 GALNT3 LIN54 SEMA3D HDAC4 MGMT FGF10 ID2 PDZD8 SDCCAG8 GATM OVOL1 TRIM46 SOCS2 C10orf88 RASGRP1 CDON LRRC15 OR4D2 GNA12 NDUFA11 CPED1 SYCP2L ATF1 TRPC3 IL23A R3HDM2 ISL1 MSMO1 GNLY SIPA1L1 PTPN2 PITPNC1 CACUL1 KREMEN1 STAC NOL4L TSKU NR3C2 TMEM26 PDGFC TNRC6B TSPAN10 NEUROD2 TWIST1 DCT PDE4D KCTD15 ZNF618 SPPL2C NALF1 NFIA IGDCC4 PGS1 CAMK2G NOTCH3 SLC38A7 CA1 SH2B1 TRIP11 RYBP USP37 SNRPA AFF1 ASCC2 TCF7L2 NFKBIZ PLEKHA7 GSTO1 ST3GAL3 ESAM FTO PDE10A NRXN3 TSHZ1 TNFRSF11B LTBP2 C9orf72 ATXN2 FOLH1 GRIA1 RUNX3 BLTP1 PTPRC CD300LF GNPDA2 HMGCR NMUR2 YWHAZ ZFHX4 MST1 ZNF398 CHD7 RPS6KA4 PLA2G2A WBP1L FAIM2 EZH2 ATP5MK ARFGEF2 ASCC3 CHAF1A FUBP3 MCHR1 IGFBP3 FBXO8 GOSR2 SLC2A2 OR14J1 PRKAG2 SLC22A3 RALBP1 RPS6KA5 TBX2 NEK4 SERPINE2 DET1 RIN3 OR4A5 CYP17A1 FAF1 SOX6 PTPRD PRSS33 HSD17B12 CLPTM1L PLPP3 FCGR2A PAX1 SLC30A8 TXNL4B SLCO1B1 LGR6 HPR ZBTB20 C8orf90 MC1R NPNT LEPR ZBTB7A SLC7A1 CDC14B UBE2Z ACHE ZMIZ1 ZNF274 EXO1 FNDC3B ERGIC3 CRIM1 FOXK2 CXCL12 MYLK GIGYF1 DBH NRG4 NMNAT2 DCLRE1B PTPN1 NEURL1 TRPS1 ADCY3 TOB2 LYST ACYP1 UBASH3B SYN2 PRKCE ZNF638 AKAP12 DOCK8 TMEM258 MAP2K5 PDE7B RAB4B NKX2-3 KNG1 SNRPC DDX56 TMEM135 KCNMA1 CANX ARHGAP15 DNAH11 GALNT2 RNASEH2C SMARCAD1 TRIM32 CTF1 DHX35 IL4R CDC42 MYPN FGFR2 PCSK1 TCF4 INHBC NEGR1 OCA2 NLRP12 HLA-DQA1 PRTFDC1 LHFPL2 WDR27 ARHGAP24 BOD1 GRK6 CYP4A11 SLC14A2 UIMC1 PTGER4 RASD1 VRK2 ALPP NLRP3 THOC7 CMIP HOXB2 COL18A1 DENND2B GHSR GALNT10 RPP14 SEC23A GLT8D1 LIPG LPA CHRM2 ANKDD1A GRB14 PCDH7 NDFIP1 TMEM176A CHEK2 QPCTL TTN TENT2 EPHA4 TBX5 SEMA3F PALMD NOVA1 RUVBL1 TNFAIP3 RXRG HNRNPD AHNAK ASB18 APBA1 CHIC2 TMEM92 EXD3 BTN3A1 SLAIN1 CXCL2 BDNF COX5A EFEMP1 CAV2 ITCH POC5 PIP5K1B JCAD PER3 MBL2 AGMO PAX9 PIGV TRPM8 GATA3 BEGAIN ZDHHC7 ABCG8 ELOVL2 MRTFA CHMP1A DAB2 FAM13A VEZT EBF1 CA8 ADAMTS9 VTN FGG CTLA4 SLC35D3 MARK3 EP300 MRAS ARID5B RGS7BP NFAT5 KLHL42 ACADL RCL1 RNF115 PUM3 ETAA1 PTPRO ACP2 RALYL SH3TC2 JHY C4BPA TNFRSF6B DUSP26 AP3B1 FAM193A SMAD3 ST18 CTRB1 GPR158 INAVA VEGFA COG6 LMX1B ATP2B1 XKR6 HPD MC4R IKZF1 VPS41 PAX8 TBX3 CLCN3 ETF1 DKKL1 NRGN BCL7B KDM3A DLC1 FBN2 CFDP1 MTCL1 SLC2A4RG BBX AS3MT EPS15L1 MUC1 RBMS3 GCK MAP4 SCARB1 ATOH7 FOXE1 PPM1J ZNF804A ZNF652 ABHD17C BMAL1 PIEZO1 MSMB KAT5 ETFDH STAG1 HSPA4 POU3F2 HDAC9 CABCOCO1 GRP LSM4 FERMT2 ERAL1 SMC2 SPATA31D1 BCAS3 LAMA1 SKAP1 DNAH3 PLTP RFX7 CASR MOV10 UBASH3A BICC1 BCHE EHBP1 LEF1 PROCR KCNMB2 GSTCD HLA-DQB1 CHRM3 FUT2 IMMP2L TMBIM1 PAX7 OSBPL7 CD46 KIF3A PTBP2 NKX2-5 VCAN PRR3 CD109 VAX1 ANGPTL3 POU2AF3 DACH1 LYPLAL1 PPIF LILRA3 FBXO32 FSHR STXBP6 FRAS1 ZSCAN31 CADM2 IRF2BPL ATP11A BCKDHA CBR3 SMOX SPAG16 COLEC11 UNC119B PLCG1 DYM PSAP NME7 SENP2 ADAD1 SLC2A9 IFT80 CD33 PTPRJ ERC2 GPM6A KANK2 SORT1 HNF1A MAFF GRM8 FBN1 ATXN2L ADO CDH4 SEMA6D KCNK3 GID4 PTCH1 BNC2 SCN5A CDKN1A SP6 LIN28B SLC17A1 PPP1R16B TCN2 PLEC PER2 MYC DCC TFDP2 AKAP6 CSNK1G3 TICAM1 MROH8 ULK4 KLF4 LIMK2 ANGPTL8 RAPSN PKDCC ROBO2 ATP2B4 CALCR VPS13C MAPT SLC22A7 CIMAP1A C1QTNF6 PDIA5 TNKS EOMES KIAA0232 IP6K2 PXK HERC2 TREH PRKAR1A CELF1 FOSB DCDC1 LDLR STARD3NL SFXN5 ADH1C IGFBP2 C11orf87 ACTL9 TARS2 LPL MTHFR TMCO1 KLB MSH4 A1CF F11 APOC1 STON2 TBX15 PAX2 G6PC2 PTPRF CTSZ HLA-DRA JPH2 GRIK3 FHL5 TAFA2 EXOC4 ADRB1 CDYL2 RUNX1 NGEF TM4SF4 ZNF831 SAMHD1 B4GALT1 NCR3 SOWAHA UNC13C FARP2 CRP TDRD3 ETS1 TGFA CAMKV NPLOC4 ANK1 PEPD CELF2 PRDX5 SYNPO2L ADAM12 TIMD4 MEPE TULP4 TPCN2 DAB2IP RDH14 CEP68 SLC22A1 C14orf39 NEK2 CD86 TMPRSS6 PBRM1 NPPC LINGO2 HCN4 TFAP2B PSPH PON1 LPAR1 NAT2 TGFBR2 RBM5 PRKN TSHZ3 MSRB3 RPLP1 TRAPPC9 RHBDL2 ZPR1 BAIAP2 CSMD1 BRF1 FAM3B SLC7A6 PLAU FMNL2 SUCLG2 LMBRD2 MDM4 PPP1R3B MTCH2 TM6SF2 NFATC1 SBNO1 TMEM60 ACAN RAPGEF6 A4GALT XPNPEP3 MMP16 SLC16A9 LCORL EMSY ATP10D GPD2 STXBP5 CAV1 DYNLL1 HBEGF ZC3H11B ADPGK B3GAT3 HELQ HK3 CASZ1 SPTA1 NKX2-6 TARDBP MIA3 ZFP90 TSPAN2 NOS1AP SYNE1 STRN FIGN FDFT1 TNIP1 PHF2 MMP15 SHROOM3 AOPEP ADAMTS5 CTTNBP2 APOE PCOLCE ZNRF3 UBE2R2 EPHX2 ATXN1 SLC4A1 CCND2 STAT3 DCLK2 HMGA2 PYROXD2 STC1 TNFSF11 PPFIA4 CABLES1 LYN SMAD7 DOCK9 CHN2 ZNF664 WDR72 TMEM87A TGFB2 PPP4R3A CALCRL CREM STAT4 MYH15 KCNJ11 CCNL1 DNM3 ARHGAP42 KCNH2 ZFP42 FNIP2 MICB GCDH ALMS1 AFAP1 CDC123 ZNF365 CDH6 MPHOSPH9 TGFB1 EXOC2 CDH11 ABCC1 CYP2C9 INTS12 CYFIP2 CCN4 CTRB2 PITX2 CYP7B1 SPATA2 CENPV IRF4 LMO7 ABO PHF21A VWF CYLD FBXL19 SNCA PDX1 PCNT PIK3CG GNL3 CCND3 ERCC4 SOST C6orf118 PIK3R1 CFHR4 EPHA1 CFH KCND3 ADIPOQ GDF5 CD58 ZZZ3 ARAP1 ELL LSP1 PPP2R3A AXDND1 RPTOR ENPP5 FKBP5 SLC24A3 GLIS3 RERE KCNN2 FOXO1 BPTF APEH PTGDS SEC16A HRG CYP26A1 CHCHD7 FN1 ADAMTS17 ESR1 STAT6 SLA TNS1 GIN1 FGF21 FAM53B MCCC1 SCAI GLS2 SLC6A20 IL23R PDSS2 ADHFE1 PID1 MMP12 PTK2B
Column: 41467_2020_17964_MOESM21_ESM.xlsx-Supplementary_Data_18-Unnamed_13
Caption: cohort (n = 110) and Europeans from 1000 Genomes (n = 503) (Supplementary Data **18**)  Supplementary Data 18

Genes (1333): FUBP3 PTGER3 JHY ZFHX4 DOCK8 SLC17A1 LYSMD4 CASR FCGR2B GAS7 MEF2D NOTCH2 AFF1 ASTN1 PCIF1 CIROZ ENTPD6 LGR6 EPDR1 ASCC3 CLEC16A TEAD1 ZNF827 AGBL2 PGPEP1 SLAIN2 MORF4L1 CAND2 IL4R RBM23 PLCG1 CRIM1 AEBP2 PLCL1 ITIH1 CAMK2G PDCD5 TTC28 IMMP2L APTX SAMHD1 TSHZ2 PHF19 FAM117B RRM1 CCDC141 HEATR3 GRIK4 ACSBG1 CASZ1 ADAMTS4 TCF7L2 OLFM1 SMAD3 PGAP3 JPT2 CYP2C9 NFAT5 PCNX1 AP3B1 KIDINS220 TMEM229B MAML3 ZFAT ADH1B RIT2 PRR12 RGS22 PLEC ELAVL2 ZNF398 SMIM1 ACADM BNIP1 COX5A NCOA5 CD40 PLCB1 STAU1 SLC4A2 LIG3 PIGQ C4BPA CUL5 IL23R ELMO1 GNL3 SPATA31H1 BANK1 PPP2R2D UPP2 JMJD1C MEOX2 AGMO NRG4 NMD3 STN1 TOP1 FBRSL1 PSMB5 PKP2 EIF4G3 LEF1 MTCL1 ARL15 MGLL ZNF638 SPPL2A ATXN1 TBC1D12 BTN3A1 MBD5 EXOC6B MET ZBTB7A RNF145 MYO10 GRM3 SLC12A4 GRIN2A CNR2 HHLA2 ANKUB1 ATP1B1 DIDO1 MROH8 SHISA9 EZR CEP170B RCL1 PPP4R3A ADARB1 ARHGEF11 OPCML TNFAIP3 MACROD2 KCNQ1 TMEM255B KDM3B A1CF GALNTL6 UBASH3B ALDH3A1 HAS2 PKD1L3 ATP2B1 SLC7A6 AREL1 HMGA2 OASL CDKAL1 ARHGAP42 TFCP2L1 RGS17 FMNL2 AKAP13 UNK TMEM50A LMO2 AFG2B NEK2 LMAN2L UBASH3A TSHZ3 ADAM29 SNAP91 MARK3 CPEB4 MMP15 DICER1 AP3D1 PIGR TGFB2 FNDC4 IL1RAP IKZF3 CHAF1A OPRM1 GREB1L ARMC2 CDK2AP1 DNM3 KCND3 SLC15A4 MYLK TENT2 TSEN15 SLC14A2 RP1L1 CHCHD3 ARHGEF3 PSPH PIGL ZNF614 PTPRD IGF2BP1 FAM3C MAP2K5 ZMIZ1 NEURL1 TMEM135 CDON MAN1C1 SCN5A CPN1 PRKD2 KREMEN1 TLN2 TMCC2 GPR158 GPRIN3 CAMK2D ABCA1 TXNL4B FXR1 ABCC4 SLC39A8 TRAPPC9 SIN3A KLB WWOX NLRP12 PARVA EPS15L1 PDE10A TYR SH3YL1 RABGAP1 GRAMD1B DPP4 CPED1 APBB1IP C1orf21 GORASP2 SMARCAD1 ZNF646 BUD13 DIAPH3 RERE ARID5B EDEM2 CELF4 ERBB3 SNX17 LRRC10B NLGN1 VRK2 SSBP3 LOC124906010 CAMTA1 AHNAK MTCH2 EPHA7 CTNNA3 JAG1 MYPN HYKK RBM6 CSF2RB CCR3 CTNNA2 SEC16A EFCAB13 JPH2 KCNJ5 PLXDC2 STAC CFDP1 ZC3H13 SLC4A7 BCL11B ADAD1 ELAVL4 AGO2 SBNO1 DENND1A DIS3L2 ATXN3 SCAPER STRN CD2AP TOM1L2 IRAK2 SLC22A2 LUZP2 FBXO32 SPIDR IHO1 STAT3 MAPKAP1 TSNARE1 NOTCH3 NPR3 MYO1H NUP160 TFDP2 PTK2B EFL1 ITGB8 SLC30A8 ERO1B TMEM192 BARD1 CELSR2 LIPA CA10 ARHGAP31 CARD9 IL1R1 ARPC2 BEGAIN NADSYN1 DGKZ NT5C2 WNT10A SYNE1 PNPLA3 CDH3 CCDC92 GNB4 ANKLE1 HK1 ARHGAP24 MLEC WNT4 ADAMTS14 ATE1 COL18A1 RERGL KAT2B ELOVL2 REV3L CEP63 ACTRT3 MED24 LRRC14 SULT2A1 DKK2 GATA3 CD200R1 MLXIPL ZNF831 HDAC9 TMEM150B EHD4 LPXN PON1 AKTIP HK3 L3MBTL2 FN1 DOT1L TOX3 NF1 DNAH11 CCDC40 CCDC170 PPL NMUR2 STX4 TMEM258 SEC23A FNDC3B BACE2 PROC ADGRG6 GCK AOPEP DCLK1 PAX9 TARS2 SORBS2 ACADS C1orf54 HORMAD2 PTPRM PHLDB2 ZNF521 BRINP1 GML EHBP1 BAIAP2 PDXDC1 KIFAP3 CTTNBP2 SUOX RUVBL1 MEF2A NME9 NOVA1 FAM222B WDR72 KHDRBS2 CNTN5 TMTC1 SMPDL3A HSF5 HTR6 FRAS1 WBP1L MMP12 BEND4 FADS2 ADGRB2 HTRA1 LYL1 GRB10 DGKH FNBP1 ORC5 PTN CERS4 RALY ST6GAL1 CSK LINGO2 ABI3BP INSR CELF1 KMT2D ARAP1 SAMD3 TNFRSF13B TP63 DLC1 TIPIN PDSS2 TDRD3 PDIA5 ERBB4 IRF4 MRPS22 ZCWPW1 FRYL PMPCA ZFP36L2 SLIT3 KLF12 SCARA5 CA1 ITIH3 RASGRF1 ALDH1A2 AUTS2 TM9SF4 MFAP3L SIRAL2 SH3GL2 SEPTIN9 BTC SHANK3 PDE4B PIN1 ADORA1 MAEA TRPM8 LIN54 CACNA1C TENM2 LDLR LETM2 MADD FNIP2 ERLIN1 YWHAZ DNAH3 UQCC6 HTR4 PAX7 YLPM1 ZFHX3 ZNF337 ATXN2L FAS IKZF4 FURIN CD226 TBC1D5 SHTN1 GATD3 EYA2 EFEMP1 CDH13 JCAD MST1 KCNJ4 EXD3 NPRL3 RASSF3 RIN3 ZNF329 PGBD1 CALCR RRP1B SLC22A1 POSTN ZSCAN31 ANPEP CHD6 IL16 THOC7 APBA1 TUBD1 ARPP21 GLIS3 SEMA6D ZBTB45 ADAM12 TRIM66 CSMD1 BCAS3 TRHDE WDR11 MCCC1 TICAM1 TENT5C ERP44 VPS50 BTBD9 NEGR1 GLB1 COL5A2 CRAT BCL7B UNC13A TBX5 TAOK2 SND1 ADAMTSL3 FBXL17 ABCG8 STAG1 GSDMB PTMA TFR2 LIN28B STXBP5 ANK3 LPA SPATA33 PKD2L1 ZBTB7C MRAS CHD3 ZNF211 SLMAP ATXN7L2 MS4A6A SIPA1L1 MRPL23 LTBP1 ZNF516 CBX7 PALLD DBH SCGN AKAP9 BNC2 PPP6C PLEKHG1 SACK1F SORCS3 CHD2 SOCS2 MGA RELL1 CASS4 ZNF784 MDM4 UIMC1 GPM6A SHISA6 GPNMB FCGR2A BPTF LPL AP2B1 LLGL2 ESR1 CNTNAP4 KCNJ11 PRKCE NDFIP1 ARHGEF17 LHFPL6 SLC24A3 A4GALT CYP2C8 SEPHS1 MTMR11 ULK4 CLPTM1L EYS TM4SF4 ITPR1 NFIA NGEF KCNIP4 NCAN FRMD4A EPHA5 DOCK9 UBE2Z CSE1L DCDC1 FAM13A SLC2A4RG DSTYK NDUFAF2 CNOT1 PDE1C MRTFA CDC123 PPFIA4 TRPC7 KLKB1 SCN10A CFH LRMDA SLC7A9 ACHE SUGCT VSIG2 CABCOCO1 CDH8 MITF ATAD5 UBE2E3 NYAP2 IKZF1 CD109 GIMAP6 TMC4 ATP10D STX1B EPAS1 ARVCF SRR NRGN SPMIP2 C11orf65 EYA1 GLCE XPO7 GFRA1 MPHOSPH9 BRWD1 ABCC10 ASTN2 KANK2 ANK1 NCAM1 PYROXD2 JAK1 RC3H2 CDK6 DDX56 PPID SLCO1B1 CDH11 ZFTRAF1 GLT8D2 ATAD2B INTS9 NLRP3 NFIX GUCY1A1 ADCY3 CHRNA3 ACVR1B EML3 FGF5 BAZ1B ITCH PTCH1 MYH6 ADTRP FDFT1 PLEKHA1 DNAH5 FTO KIF1B ATXN2 ZPR1 APOE DAG1 CCL8 CCND3 STAT6 RNF115 THADA TTC29 SOX6 TBX15 CHEK2 MOV10 DENND1B SEM1 TSPAN14 DACH1 STX6 CLCN3 PTPRR ETS1 KCTD10 IRAG1 TNIP1 HMG20A MCTP1 RNF150 SLC6A20 UNC119B IL6 NALF1 HNF1A IVD ACAN UBE3B LEPR CNTNAP2 PILRA UMOD CSNK1G3 SPTA1 RFX7 PTPN11 PAFAH1B1 NOL4L DGKG ZNF652 IPMK SLC7A13 MAL2 CCDC91 BNIP3L SLC7A1 ME1 RSRC1 C1GALT1 SLFN14 ERC2 FAM193A SMOC1 PRKCA IL12RB2 PEPD RALBP1 VAT1 SIK3 TFEC TMC6 SSH2 SNRPA LTBP2 BAZ1A STAB1 LYST CAMKMT EHD3 CYRIB ZDHHC5 HBS1L KDM3A TBPL2 LIN52 ZHX3 LAMA2 SEMA3F ATG5 BLTP3A VEZT NYNRIN TYK2 ARHGEF12 DNAJC13 RAD51B ARID2 THSD4 MMS22L AXDND1 CDC42SE2 COBLL1 ZKSCAN5 RHOT2 INAVA DYNLL1 METTL9 RGS6 AGT ATR FARP2 ZBTB38 TET2 SLC2A2 RASGRP1 PLCE1 GPAM CYTH1 R3HDM2 MSH6 DLG1 LSP1 CD58 PCID2 GIGYF1 MYO9B PIGU TCF7 EMID1 TRPC6 SPOCK1 ANKFN1 RMND5A UBE2L3 SATB2 FUT8 TCF4 MSH4 OTUD7B FEZ1 PCNT SPATA2 WDR64 RASD1 NFATC1 BMP4 GPSM1 KALRN GRK6 EXD2 VSTM4 ADRB1 NBPF3 MORC1 HDLBP DCC PCDH9 F11 C1orf105 GSDME TPCN2 SLC17A4 ETV5 CCDC57 OR10Z1 PLA2G7 BICDL1 IL18RAP CD46 ANGPT1 ALG14 LHFPL2 H2BC5 CUL3 LCORL SLC4A1 IZUMO1 SVIL WWC2 TGFA GC ZNF318 GPR180 SRRT CEP68 DMGDH NPAS1 ST18 ELL2 ACSL1 ANKRD55 NAA25 VIL1 DOCK7 MFAP3 MSRB3 SLC25A20 FCER1G PDZD2 TRAF3IP3 HIVEP3 CLSTN2 PRKAG2 TTC6 ZCCHC2 C10orf88 CFHR5 FGFR2 FANCA GRM5 KDM2A ARID1B FBLN1 SLC22A4 FSTL5 SGCZ CACNA1D ZNF536 ARK2N CDH7 TRIM47 CR1 NUCKS1 JAZF1 UNC13C NOS1 ASCC2 HIP1 CNTRL SDAD1 APOB STXBP6 CANX SEMA4D CADM2 ADAMTS7 CACNG7 PRSS33 SMAD7 NFATC3 VMP1 SLC37A2 C10orf90 L3MBTL3 FAM3B SDK1 EPHA1 TOX GIPR CUBN ZNF385D PPP1R15A HBEGF SCAI NMNAT2 GABRG3 SLC24A4 STAB2 TBL2 CSF3R ATP2A2 FAF1 MYH15 AFAP1 STAT2 GID4 TRPS1 PLA2G6 ZFP3 RBPMS STK32B SLCO1A2 ATF1 RGS14 PAX2 LPP RASA2 RERG SYCP2L STAT4 NRXN3 OGA PLEKHA7 DAB2IP MTARC1 PTPRN2 SH3TC2 CLU PITPNC1 RABGAP1L NRG1 KCNT2 HDAC7 HBM TMC1 LRRN2 GFOD2 NFIC RGS7BP NAV3 BSN LIMK2 BMP6 VWF SPPL3 CTF1 MED27 AKAP12 NDUFAF6 LAMP3 PIP5K1B SYT14 ZFP42 ABHD12 AP3S2 ELL CACNA1I TGFBR2 COG6 SH2B3 SYN3 GALNT2 MXRA7 PTPN2 PDE4D PHF13 QSOX2 IL2RA NR5A2 ZMYND8 SLC37A3 ANKK1 SUCLG2 NTM FMN2 TMEM212 NAPB LRP4 CCDC71 ADCY5 CEP57 PGS1 IL18R1 TULP4 APLP2 IKZF2 WDPCP LSR LMOD1 RAPSN RAB27B TF SKAP1 SLC4A8 BRF1 RBM19 ZZZ3 LARP4B IFIH1 NPLOC4 ABHD17C TFRC PPARG ANO4 MLLT10 HNF4G CDYL2 LPAR1 FGD6 USF2 RPS6KA5 FAM227A TAFA2 ADGRB3 GNPTAB GPC6 IGF2BP2 DCLRE1B RPS9 MACF1 GRM8 TMPRSS6 RORA GALNT17 CPS1 SLC25A47 IP6K2 NPNT CHRNA5 PHF21A DNAJA4 POU6F2 BCKDK PARD3 SLC2A9 TG RAB5B DLGAP2 PLCL2 SGCD TMEM242 CHRM3 CACNB2 TNRC6A TFAP2B THSD7B DIP2B EIF2AK3 PTPN22 GCKR LIN7A ANKH CALN1 ITGAM BCL11A CASP7 GSTO1 QPCTL MAP4 USP37 PXK UBE2R2 DENND2D BICC1 RANBP17 USP35 GOLGA3 ZBTB16 RBMS3 CES3 PBRM1 IREB2 ADGRG1 CHD7 AKAP6 FOXO3 MIMS1 NFKB1 SIRPG SCARB1 CRADD FOXK2 SLC44A2 GGT1 SETBP1 CALB1 CDH9 PIK3R1 CMIP PHACTR1 SHROOM3 RHCE DOCK6 SERPINE2 LRP1 WFS1 HTR1B DKKL1 STON2 GPR35 ATP11A ARHGAP30 MARCHF1 GALC HELQ CDC37 FOSL1 SLC16A9 ST3GAL4 BTBD10 TLR10 B4GALT1 MAU2 ARFRP1 PTK2 CDH1 BBS7 GLT8D1 SUGP1 APOH MTHFR MUC1 RUNX1 MAN2A1 ZBTB20 RNLS LARGE1 HFE VPS11 FOXP2 PROCR EXOC2 LMX1B ZNRF3 KIF27 DAP FBN1 ZNF789 PRTFDC1 EBF1 KIAA1217 ERI3 AGBL4 POLI OTX2 RMI2 UBAP2L MICU2 DNAI4 SLC1A2 CYP7B1 WNT2B RNF10 PDX1 LRCH1 TTLL11 MTDH LRRC15 JAK2 MAGI1 MIA3 RAB10 C1QTNF6 WNT16 FUT2 SPIRE1 LINGO1 TMEM132C SBNO2 LACC1 IL7R SMG6 ALMS1 SMC2 SLC15A2 PRKN TMCO1 SP140 CNDP1 KCNQ5 XRCC6 TNS1 STARD3 NME7 EXOC4 BACH2 ASH2L TCF12 SYT1 KIAA2012 MECOM PUS10 ATP2B4 STXBP1 FKBP5 TAOK3 PPP2R3A KITLG HHIPL1 SFXN5 SMOX SERPINH1 MACIR C14orf39 SRPK2 ST6GALNAC3 UBE2K MICAL3 RBFOX1 TCHH SLC12A5 THRB ARHGAP10 B3GLCT PURG ATM FOXO1 CYP17A1 INTS2 CLN3 LMBRD2 PLA2G2A PAK2 UQCC1 SLC4A10 WDR43 ANTXR2 LRRC41 FHIT TSEN54 ZCCHC14 EFCAB6 NEDD4L IGF1R GKAP1 MCF2L CDC42BPA MEIS1 IL6R ANGEL1 EP300 ERI1 VTI1A ABCG2 BCL2 SH2B1 ROBO2 IPO9 PHTF2 SLC35F1 CABLES1 KCNJ3 LSAMP CRB1 PRRC2C SLC22A3 TUFM GRIN2B IRF5 TEK VAMP8 FLNB HCRTR2 EXO1 TNRC6B GDF5 SMAD6 VAV2 HNRNPD ZFP90 LITAF EMCN DPP8 MSMO1 ATP11B BLTP1 RPTOR SENP2 SLC47A1 TCN2 FOXP4 KDM4B PAM RHPN2 HSPA4 DENND2B CNNM2 RXRG SNCA EMC8 CD247 MIPOL1 CPAMD8
Column: 41467_2020_17964_MOESM21_ESM.xlsx-Supplementary_Data_18-Unnamed_17
Caption: cohort (n = 110) and Europeans from 1000 Genomes (n = 503) (Supplementary Data **18**)  Supplementary Data 18

Paper: PMC7501257 (part 1 of 2)
